Paper: PMC10664659
Source: Rummagene, which extracts columns of genes from supplementary tables. Genes are given as human symbols even where the study used another organism, and not in the table's order.

Column: 12935_2023_3112_MOESM3_ESM.xlsx-Table_S3-Unnamed_1
Caption: apoptotic phenotype in bulk samples, we collected 14 apoptotic signatures (Additional file 3: Table **S3**)  Additional file 3: Table S3: Apoptotic signatures obtained from the MSigDB
Genes (52): ANLN, ASPM, ATAD2, AURKA, AURKB, BIRC2, BUB1, CCN1, CCNB1, CDC25B, CDK1, CDKN1A, CEP55, DLGAP5, EXO1, FANCI, FAT2, HMGB2, HNRNPA2B1, KNTC1, MCM2, MCM3, MCM4, MCM6, MIS18BP1, MKI67, NCAPD3, NCAPG, NPM1, P4HA1, PARP2, PBK, PRC1, RACGAP1, RRM1, SERPINI2, SMC2, SPDL1, TCN2, TPX2, TRIM44, TTK, TUBA1A, TUBB3, TUBB4A, TYMS, UBE2C, UBE2T, VEGFA, WDHD1, ZBTB5, ZNF84

Column: 12935_2023_3112_MOESM3_ESM.xlsx-Table_S3-Unnamed_2
Caption: apoptotic phenotype in bulk samples, we collected 14 apoptotic signatures (Additional file 3: Table **S3**)  Additional file 3: Table S3: Apoptotic signatures obtained from the MSigDB
Genes (53): AKT1, AKT2, AKT3, APAF1, APIP, AVEN, BAD, BAK1, BAX, BBC3, BCL2, BCL2L1, BCL2L11, BID, BMF, C1QBP, CARD8, CASP3, CASP7, CASP8, CASP9, CDKN2A, CYCS, DIABLO, DYNLL1, DYNLL2, E2F1, GZMB, MAPK1, MAPK3, MAPK8, NMT1, PMAIP1, PPP1R13B, PPP3CC, PPP3R1, SEPTIN4, SFN, STAT3, TFDP1, TFDP2, TP53, TP53BP2, TP63, TP73, UACA, XIAP, YWHAB, YWHAE, YWHAG, YWHAH, YWHAQ, YWHAZ

Column: 12935_2023_3112_MOESM3_ESM.xlsx-Table_S3-Unnamed_3
Caption: apoptotic phenotype in bulk samples, we collected 14 apoptotic signatures (Additional file 3: Table **S3**)  Additional file 3: Table S3: Apoptotic signatures obtained from the MSigDB
Genes (161): ADD1, AIFM3, ANKH, ANXA1, APP, ATF3, AVPR1A, BAX, BCAP31, BCL10, BCL2L1, BCL2L10, BCL2L11, BCL2L2, BGN, BID, BIK, BIRC3, BMF, BMP2, BNIP3L, BRCA1, BTG2, BTG3, CASP1, CASP2, CASP3, CASP4, CASP6, CASP7, CASP8, CASP9, CAV1, CCNA1, CCND1, CCND2, CD14, CD2, CD38, CD44, CD69, CDC25B, CDK2, CDKN1A, CDKN1B, CFLAR, CLU, CREBBP, CTH, CTNNB1, CYLD, DAP, DAP3, DCN, DDIT3, DFFA, DIABLO, DNAJA1, DNAJC3, DNM1L, DPYD, EBP, EGR3, EMP1, ENO2, ERBB2, ERBB3, EREG, ETF1, F2, F2R, FAS, FASLG, FDXR, FEZ1, GADD45A, GADD45B, GCH1, GNA15, GPX1, GPX3, GPX4, GSN, GSR, GSTM1, GUCY2D, H1-0, HGF, HMGB2, HMOX1, HSPB1, IER3, IFITM3, IFNB1, IFNGR1, IGF2R, IGFBP6, IL18, IL1A, IL1B, IL6, IRF1, ISG20, JUN, KRT18, LEF1, LGALS3, LMNA, LUM, MADD, MCL1, MGMT, MMP2, NEDD9, NEFH, PAK1, PDCD4, PDGFRB, PEA15, PLAT, PLCB2, PLPPR4, PMAIP1, PPP2R5B, PPP3R1, PPT1, PRF1, PSEN1, PSEN2, PTK2, RARA, RELA, RETSAT, RHOB, RHOT2, RNASEL, ROCK1, SAT1, SATB1, SC5D, SLC20A1, SMAD7, SOD1, SOD2, SPTAN1, SQSTM1, TAP1, TGFB2, TGFBR3, TIMP1, TIMP2, TIMP3, TNF, TNFRSF12A, TNFSF10, TOP2A, TSPO, TXNIP, VDAC2, WEE1, XIAP

Column: 12935_2023_3112_MOESM3_ESM.xlsx-Table_S3-Unnamed_4
Caption: apoptotic phenotype in bulk samples, we collected 14 apoptotic signatures (Additional file 3: Table **S3**)  Additional file 3: Table S3: Apoptotic signatures obtained from the MSigDB
Genes (31): AFP, BAX, BCL2, BCL2A1, BCL2L1, BIRC2, BIRC3, BIRC5, BNIP3, CASP8, CD274, CFLAR, CYLD, FAS, FASLG, GADD45B, IER3, MDM2, SOD2, TERT, TNF, TNFAIP3, TNFRSF10A, TNFRSF10B, TNFRSF10C, TNFRSF21, TNFSF10, TP53, TRAF1, TRAF2, XIAP

Column: 12935_2023_3112_MOESM3_ESM.xlsx-Table_S3-Unnamed_5
Caption: apoptotic phenotype in bulk samples, we collected 14 apoptotic signatures (Additional file 3: Table **S3**)  Additional file 3: Table S3: Apoptotic signatures obtained from the MSigDB
Genes (14): BAX, BOK, DLC1, ENDOG, FAP, HSF1, IL6, PTGIS, RFPL1, RPS3, SIRT2, TP53, TP53BP2, ZC3H12A

Column: 12935_2023_3112_MOESM3_ESM.xlsx-Table_S3-Unnamed_6
Caption: apoptotic phenotype in bulk samples, we collected 14 apoptotic signatures (Additional file 3: Table **S3**)  Additional file 3: Table S3: Apoptotic signatures obtained from the MSigDB
Genes (87): AAAS, ANXA7, AP5Z1, APH1B, ARL6IP5, ATP1A1, ATP5F1B, ATP5MG, AURKA, BAX, BCAT2, BNIP3L, CASP1, CASP4, CCT5, CD48, CD7, CD74, CEBPZ, CHMP7, COX4I1, CYFIP2, CYSLTR1, CYTH2, DDHD2, DENND1A, EEF1A1, EIF3F, ELOVL1, FAS, FES, FUS, GAPDH, GNAS, GPI, GZMB, HADHA, HCCS, HLA-A, HMGN1, HSPA8, IL32, MARK2, MATK, METAP1, MFAP1, MFF, MSH2, MTCH1, MTCH2, MTO1, MX1, NINL, NUP205, OXA1L, PFKP, PSTPIP1, QPRT, RAC2, RALB, RHOA, RHOH, RIPK3, RIT1, RPL10A, RPLP0, RTN3, SAMSN1, SCAMP3, SCCPDH, SDHC, SLC25A3, SLC25A6, STX4, SYMPK, TALDO1, TBC1D10C, TIMM17A, TMEM106C, TMEM35B, TOMM20, TRAF3IP3, UBE2R2, UBXN4, VCF1, VDAC1, XPO1

Column: 12935_2023_3112_MOESM3_ESM.xlsx-Table_S3-Unnamed_7
Caption: apoptotic phenotype in bulk samples, we collected 14 apoptotic signatures (Additional file 3: Table **S3**)  Additional file 3: Table S3: Apoptotic signatures obtained from the MSigDB
Genes (235): ABCG1, ABHD3, ABLIM3, ACADVL, ACHE, ACTA2, ADRM1, AKAP6, AKR1C1, AKR1C3, ALDH1A2, ANXA2, AQP3, ARHGEF2, ARK2N, ATF3, ATP2B4, BAK1, BBC3, BCL2L11, BLVRB, BSCL2, C1S, CALCA, CAMK2G, CAP2, CASP7, CCNT2, CCPG1, CD44, CDK11B, CDKN1A, CEBPB, CEBPG, CEP170B, CHM, CLTB, CLU, COL16A1, CREB5, CREM, CTH, CYB5R1, CYP4F2, CYP4F3, DAP3, DDIT3, DGKE, DHRS3, DNAJB1, DNAJB2, DNAJB4, DNAJB6, DNAJC2, DOK1, DTNA, DUSP1, DUSP3, DUSP4, DYNC1H1, DYNC1I1, EIF5, ELL2, EPB41, EPCAM, F2RL1, FAS, FAT1, FILIP1L, FLNC, FOS, GABARAPL1, GADD45A, GADD45G, GCLM, GDF15, GDF7, GEM, GLA, GLRX3, GLS, GOSR2, GPX3, GSR, GTF2A1, HEG1, HMOX1, HSPA1A, HSPA4, HSPA4L, HSPA6, HSPA9, HSPB1, HSPH1, ICAM2, IDE, IFRD1, IL11, IL15, IL6R, INPP5D, ITGA7, JMJD6, JUN, KCTD20, KIAA0319, KIAA0930, KIF1B, KITLG, KLF6, KLHL21, LAMP3, LDAF1, LGALS8, LIN37, LMNA, LMO2, LPXN, LRIG1, MAFF, MAGEB1, MAP1A, MAP1B, MAP1LC3B, MAP2, MAP3K14, MBOAT7, MDM2, ME1, MEST, MICB, MSX2, MXD1, N4BP2L2, NACC2, NQO1, NQO2, NSFL1C, NTS, NUCB1, ORC3, P4HA2, PALLD, PCSK1, PCYT1A, PCYT1B, PDLIM3, PGF, PHKG2, PHLDA2, PHTF1, PLAAT3, PLAT, PLD3, PLK2, POLR3C, PPP1R15A, PRDM2, PRKCZ, PRSS12, PSMA5, PSMD1, PSMD11, PSMD12, PSMD13, PTPRN, PXDC1, RAB21, RAB36, RFPL1, RHBDD3, RIT1, RRAD, SAT1, SEL1L3, SERPINB8, SERPINE1, SERPINH1, SKIL, SLC12A4, SLC16A3, SLC38A6, SLC3A2, SLC7A1, SLC7A11, SLC7A5, SLCO3A1, SMG1, SMOX, SNRK, SPATA2, SPP1, SQSTM1, SRP19, SSX1, SSX2, STIP1, STK17A, STX16, STX6, SUSD5, SYCP2, SYNJ2, SYT2, TAC1, TAF13, TGFBR2, THBS4, TMF1, TNFRSF10B, TNFSF9, TNKS, TNPO2, TOM1, TOP3B, TOP6BL, TSPAN9, TSPYL2, TTC1, TTC39A, TUBA4A, UBE2H, UBFD1, UBR4, UFD1, UPP1, WARS1, WWTR1, YKT6, ZFP36, ZFR, ZNF10, ZNF185, ZRSR2, ZYX

Column: 12935_2023_3112_MOESM3_ESM.xlsx-Table_S3-Unnamed_8
Caption: apoptotic phenotype in bulk samples, we collected 14 apoptotic signatures (Additional file 3: Table **S3**)  Additional file 3: Table S3: Apoptotic signatures obtained from the MSigDB
Genes (20): ATM, BCL2L1, BCL2L11, BCL6, BMF, CASP7, CD40, DAPK1, EGLN3, EYA2, MAPK8IP1, PDCD6IP, POLB, SGPP1, SH3GLB1, TGFB1, TNFAIP3, TNFRSF10A, TNFRSF21, TRIB3

Column: 12935_2023_3112_MOESM3_ESM.xlsx-Table_S3-Unnamed_9
Caption: apoptotic phenotype in bulk samples, we collected 14 apoptotic signatures (Additional file 3: Table **S3**)  Additional file 3: Table S3: Apoptotic signatures obtained from the MSigDB
Genes (200): ACAT1, ADAM19, ADCK2, AGO1, AGPAT5, ALDH2, ALDH4A1, ARF3, ARPC1B, ARPC2, ARPP19, ASH2L, ATP6V1B2, ATP8A1, BASP1, BIN3, BLK, BTK, CAB39L, CAP1, CD22, CD38, CD86, CD99, CDK14, CDKN3, CHMP7, CKAP4, CLSTN1, CLTB, CNOT7, COLGALT1, COPS2, COPS3, COPS6, COTL1, CPNE3, CREM, CUX1, CYB5R1, CYP39A1, DDX39A, DDX3Y, DEDD, DENND1C, DEPTOR, DPYSL2, DST, DUT, E2F1, EAF2, EMC7, EMP3, ENDOD1, ENSA, EPB41L2, ETS2, FANCA, FLII, FNTA, FOXN3, G3BP1, GCHFR, GM2A, GNAS, GRK6, GSR, GTF2F1, GTF2IRD1, GTPBP6, HBS1L, HDAC1, HGSNAT, HMGB1, HMGB3, HSPBP1, HSPH1, IFI30, ILRUN, INTS9, IRAG2, IRF8, ISCU, ITGB1, ITGB7, JCHAIN, KCNN3, KDM5D, KIAA0930, LAP3, LCK, LEF1, LGALSL, LSM1, LSM4, LSR, LTBP1, LY9, MAGEH1, MAK16, MAP4K1, MAP4K4, MAPK6, MAST2, MBD2, MCUB, MEF2C, MEIS2, MEST, MFHAS1, MRPL34, MRPS22, MRPS33, MYBL1, MYH10, MYO1E, NBEAL2, NCOR2, NEMP1, NFIB, NQO2, NR3C1, NRGN, NSG1, NUDT11, NUSAP1, PAK2, PARD6A, PARN, PARP1, PCDHGC3, PCM1, PCMT1, PDGFD, PDLIM2, PEG10, PEMT, PEX1, PEX3, PFDN2, PITX1, PLEKHF2, PPP2CB, PPP2R2A, PPP3CC, PPP6R1, PRKCA, PRPSAP2, PTPN22, PTPRC, PXMP4, RAC2, RAP1B, RFTN1, RGCC, RGS13, RNF126, RNF19B, RPS4Y1, RUBCN, RUNX3, SBF1, SDHB, SERF2, SERINC5, SGCB, SH2B2, SHMT1, SLC25A6, SLCO4A1, SMC4, SNRPD1, SNU13, SNX10, SNX19, SRP54, SS18, STAP1, SYNE1, SYPL1, TACC1, TBC1D1, TCEA1, TIMELESS, TMEM106C, TMEM147, TNFRSF17, TOX, TSFM, TUBA1A, TUBA1B, TUBA1C, TUBB2A, TYW2, USP13, USP34, VAV1, XPO7, XRCC5, ZNF93

Column: 12935_2023_3112_MOESM3_ESM.xlsx-Table_S3-Unnamed_10
Caption: apoptotic phenotype in bulk samples, we collected 14 apoptotic signatures (Additional file 3: Table **S3**)  Additional file 3: Table S3: Apoptotic signatures obtained from the MSigDB
Genes (26): AIFM1, APAF1, BAX, BCL2L1, BOK, CIDEA, DFFA, DLC1, ENDOG, FAP, FZD3, GCG, HSF1, IL6, NMNAT1, PAK2, PAM16, PTGIS, RFFL, RFPL1, RNF34, RPS3, SIRT2, TP53, TP53BP2, ZC3H12A

Column: 12935_2023_3112_MOESM3_ESM.xlsx-Table_S3-Unnamed_11
Caption: apoptotic phenotype in bulk samples, we collected 14 apoptotic signatures (Additional file 3: Table **S3**)  Additional file 3: Table S3: Apoptotic signatures obtained from the MSigDB
Genes (86): AIFM1, AKT1, AKT2, AKT3, APAF1, ATM, BAD, BAX, BCL2, BCL2L1, BID, BIRC2, BIRC3, CAPN1, CAPN2, CASP10, CASP3, CASP6, CASP7, CASP8, CASP9, CFLAR, CHP1, CHP2, CHUK, CSF2RB, CYCS, DFFA, DFFB, ENDOD1, ENDOG, EXOG, FADD, FAS, FASLG, IKBKB, IKBKG, IL1A, IL1B, IL1R1, IL1RAP, IL3, IL3RA, IRAK1, IRAK2, IRAK3, MAP3K14, MYD88, NFKB1, NFKBIA, NGF, NTRK1, PIK3CA, PIK3CB, PIK3CD, PIK3CG, PIK3R1, PIK3R2, PIK3R3, PIK3R5, PPP3CA, PPP3CB, PPP3CC, PPP3R1, PPP3R2, PRKACA, PRKACB, PRKACG, PRKAR1A, PRKAR1B, PRKAR2A, PRKAR2B, PRKX, RELA, RIPK1, TNF, TNFRSF10A, TNFRSF10B, TNFRSF10C, TNFRSF10D, TNFRSF1A, TNFSF10, TP53, TRADD, TRAF2, XIAP

Column: 12935_2023_3112_MOESM3_ESM.xlsx-Table_S3-Unnamed_12
Caption: apoptotic phenotype in bulk samples, we collected 14 apoptotic signatures (Additional file 3: Table **S3**)  Additional file 3: Table S3: Apoptotic signatures obtained from the MSigDB
Genes (199): ABAT, ABCC5, ABHD4, ACVR1B, ADA, AEN, AK1, ALOX15B, ANKRA2, APAF1, APP, ATF3, BAIAP2, BAK1, BAX, BLCAP, BMP2, BTG1, BTG2, CASP1, CCND2, CCND3, CCNG1, CCNK, CCP110, CD81, CD82, CDH13, CDK5R1, CDKN1A, CDKN2A, CDKN2AIP, CDKN2B, CEBPA, CGRRF1, CLCA2, COQ8A, CSRNP2, CTSD, CTSF, CYFIP2, DCXR, DDB2, DDIT3, DDIT4, DEF6, DGKA, DNTTIP2, DRAM1, EI24, ELP1, EPHA2, EPHX1, EPS8L2, ERCC5, F2R, FAM162A, FAS, FBXW7, FDXR, FGF13, FOS, FOXO3, FUCA1, GADD45A, GLS2, GM2A, GPX2, H1-2, H2AC25, H2AJ, HBEGF, HDAC3, HEXIM1, HINT1, HMOX1, HRAS, HSPA4L, IER3, IER5, IFI30, IL1A, INHBB, IP6K2, IRAG2, IRAK1, ISCU, ITGB4, JAG2, JUN, KIF13B, KLF4, KLK8, KRT17, LDHB, LIF, MAPKAPK3, MDM2, MKNK2, MXD1, MXD4, NDRG1, NHLH2, NINJ1, NOL8, NOTCH1, NUDT15, NUPR1, OSGIN1, PCNA, PDGFA, PERP, PHLDA3, PIDD1, PITPNC1, PLK2, PLK3, PLXNB2, PMM1, POLH, POM121, PPM1D, PPP1R15A, PRKAB1, PRMT2, PROCR, PTPN14, PTPRE, RAB40C, RACK1, RAD51C, RAD9A, RALGDS, RAP2B, RB1, RCHY1, RETSAT, RGS16, RHBDF2, RNF19B, RPL18, RPL36, RPS12, RPS27L, RRAD, RRP8, RXRA, S100A10, S100A4, SAT1, SDC1, SEC61A1, SERPINB5, SERTAD3, SESN1, SFN, SLC19A2, SLC35D1, SLC3A2, SLC7A11, SOCS1, SP1, SPHK1, ST14, STEAP3, STOM, TAP1, TAX1BP3, TCHH, TCN2, TGFA, TGFB1, TM4SF1, TM7SF3, TNFSF9, TNNI1, TOB1, TP53, TP63, TPD52L1, TPRKB, TRAF4, TRAFD1, TRIAP1, TRIB3, TSC22D1, TSPYL2, TXNIP, UPP1, VAMP8, VDR, VWA5A, WRAP73, WWP1, XPC, ZBTB16, ZFP36L1, ZMAT3, ZNF365

Column: 12935_2023_3112_MOESM3_ESM.xlsx-Table_S3-Unnamed_13
Caption: apoptotic phenotype in bulk samples, we collected 14 apoptotic signatures (Additional file 3: Table **S3**)  Additional file 3: Table S3: Apoptotic signatures obtained from the MSigDB
Genes (71): ACIN1, ACVR1C, AIFM1, AIFM3, AKT1, APAF1, BAX, BBC3, BCL2L1, BLCAP, BNIP1, BOK, CAPN10, CASP2, CASP3, CASP6, CASP7, CASP8, CDK5RAP3, CECR2, CIDEA, CIDEB, CIDEC, COLEC11, DEDD2, DFFA, DFFB, DICER1, DLC1, DNASE1L3, DNASE2, DNASE2B, DNM1L, ENDOG, EXOG, FAP, FOXL2, FZD3, GCG, GPER1, H1-0, HMGB1, HMGB2, HSF1, HTRA2, IL6, KPNA1, KPNB1, MADD, NMNAT1, PAK2, PAM16, PTGIS, RFFL, RFPL1, RNF34, RPS3, SHARPIN, SIRT2, STK24, TAOK1, TOP2A, TP53, TP53BP2, XKR4, XKR5, XKR6, XKR7, XKR8, XKR9, ZC3H12A

Column: 12935_2023_3112_MOESM3_ESM.xlsx-Table_S3-Unnamed_14
Caption: apoptotic phenotype in bulk samples, we collected 14 apoptotic signatures (Additional file 3: Table **S3**)  Additional file 3: Table S3: Apoptotic signatures obtained from the MSigDB
Genes (34): ACIN1, ACVR1C, AIFM1, APAF1, BAX, BLCAP, BOK, CAPN10, CASP3, CDK5RAP3, CECR2, CIDEA, DEDD2, DFFA, DFFB, DICER1, DNASE1L3, DNASE2, DNASE2B, ENDOG, EXOG, FOXL2, GPER1, H1-0, HMGB1, HMGB2, HSF1, IL6, KPNA1, KPNB1, NMNAT1, PAM16, SHARPIN, TOP2A
